Gene lists read by software from the paper's tables and supplementary files (Rummagene). Names were converted to human gene symbols, whatever the organism studied; row order is not kept.

Genes (7): ERCC4, SOCS1, GRIN2A, EMP2, CIITA, LITAF, PARN
Column: 10875_2022_Article_1346.nxml--Gene
Caption: Bone marrow chromosomal microarray testing subsequently revealed a single 5 mega-base deletion at 16p13.**2**  Genetic testing variants associated with human disease within patient’s chromosomal deletion with accompanying disease associations [12]SOCS1GRIN2AEMP2CIITALITAFERCC4PARN

Paper: PMC9381392
